Paper: PMC4712512
Gene lists read by software from the paper's tables and supplementary files (Rummagene). Names were converted to human gene symbols, whatever the organism studied; row order is not kept.

Column: 12864_2015_Article_2260.nxml--TF_Name
Caption: we constructed an integrated network of miRNAs, TFs and TGs (Methods, Additional files 1, **2**)  The top 20 TFs or TGs with highest degree in breast cancer integrated regulatory network. The degree of a node is the sum of in-coming and out-going connections with other nodes in the network. PMIDs denote the ‘pubmed’ identification numbersSP1TCF12SP4SP3SP2MYOD1JUNERGMYF6ETV7ARID5BMYF5EGR2MYOGETS1ASCL1MYCETS2TCF3ELF2
Genes (20): ARID5B, ASCL1, EGR2, ELF2, ERG, ETS1, ETS2, ETV7, JUN, MYC, MYF5, MYF6, MYOD1, MYOG, SP1, SP2, SP3, SP4, TCF12, TCF3
